Gene lists read by software from the paper's tables and supplementary files (Rummagene). Names were converted to human gene symbols, whatever the organism studied; row order is not kept.

Genes (10): ACLY, ACSS2, ADORA1, ARG1, ASL, ASS1, CPS1, FASN, OTC, PNPLA3
Column: fmolb-09-875324.nxml--Gene
Caption: expression of urea cycle enzymes (CPS1, ASS1, ASL) were also increased in Nfib-knockout livers (**Table 2**)  The lipid metabolism and urea cycle related genes altered in NFIB knock out liverACSS2FASNPNPLA3ADORA1CES1GMid1ip1ACLYCES3aInsig2ACS2CES4aCPS1ASS1ASLARG1OTC

Paper: PMC9152321
